Source: Rummagene, which extracts columns of genes from supplementary tables. Genes are given as human symbols even where the study used another organism, and not in the table's order.

Genes (14): PHF6, IKZF1, TP53, JAK3, NRAS, JAK1, SETD2, NOTCH1, KRAS, ASXL1, RUNX1, DNMT3A, IDH2, NF1
Column: MCO2-6-e70549.nxml-TABLE_2-Genetic_alteration

Genes (8): CD33, CD5, MPO, CD34, KIT, CD8A, MME, ANPEP
Column: MCO2-6-e70549-s001.docx-1-Marker

Paper: PMC12701281
